Paper: PMC13732812
Gene lists read by software from the paper's tables and supplementary files (Rummagene). Names were converted to human gene symbols, whatever the organism studied; row order is not kept.

Column: CNS-32-e71223-s001.docx-19-Protein
Genes (85): ACE2, ADM, AMBP, AREG, ASGR1, BAIAP2, BST2, CCL11, CD27, CD300A, CD302, CD74, CD80, CHI3L1, CKAP4, CNTN5, COL6A3, COLEC12, CSF1, CST3, CTSL, CXCL9, EDA2R, EFNA4, EGFR, EPHA2, FGFR2, FSTL3, FUOM, GDF15, GFRA1, GGT1, GPR37, GPRC5C, HAVCR1, HAVCR2, IFI30, IGFBP4, IL18BP, IL2RA, IL4R, INHBB, ITGA11, KRT18, LAYN, LGALS4, LGALS9, LILRB4, MMP12, MMP7, NBL1, NCR3LG1, NECTIN2, NEFL, NPC2, NPDC1, OCLN, PALM2AKAP2, PIGR, PIK3IP1, PILRA, PLA2G15, PLAUR, PRSS8, RBP5, REG1B, REN, RNASE1, RNASE6, RNF149, SCARB2, SHISA5, SIGLEC1, SPINK1, SPON2, TFF2, TNFRSF10A, TNFRSF11A, TNFRSF14, TNFRSF1A, TNFRSF1B, TNFRSF4, TNFRSF9, VSIG4, WFDC2
